Paper: PMC7669579
Source: Rummagene, which extracts columns of genes from supplementary tables. Genes are given as human symbols even where the study used another organism, and not in the table's order.

Column: v1.xml-Table_2-Test
Genes (26): AR, ATR, BRCA2, CDKN2A, CHEK2, CRKL, EP300, ETV6, FH, FUBP1, INPP4A, MAPK1, MSH2, MYCN, NF2, NSD2, PDGFRA, PREX2, PRKD1, PTPRD, PTPRS, RAC2, RAD51D, SH3PXD2A, TCF3, TP53
